Gene lists read by software from the paper's tables and supplementary files (Rummagene). Names were converted to human gene symbols, whatever the organism studied; row order is not kept.

Genes (31): CCL13, CCL18, CCL5, CD1C, CD2, CD8A, CXCL10, CXCL9, CYTIP, FCGR2B, GZMA, GZMK, HCK, HCLS1, HLA-DMA, HLA-DMB, HLA-F, IFI30, IL2RG, KLRK1, KMO, MPEG1, NFAM1, PIK3CG, PIK3R2, PSMB9, PTPRO, SFMBT2, SLAMF8, SNX20, TYROBP
Column: 13555_2025_1471_MOESM1_ESM.pdf-5-Unnamed_0

Genes (32): APOL6, B2M, CCL13, CD163, CD1B, CD1C, CD8A, CELF2, CTSS, DCLK1, DDIT4L, F11R, FCGR2A, FPR3, FYB1, GBP4, GLIPR1, GZMB, LCP1, MREG, MS4A4A, MS4A6A, OAS2, P2RY14, PDE4B, PRF1, PTPRO, RUBCNL, RUNDC3A, SAMD9L, SERGEF, STAT1
Column: 13555_2025_1471_MOESM1_ESM.pdf-5-All_Independ

Genes (33): APOL6, ARHGAP20, CCL13, CD163, CD1B, CD1C, CD8A, CELF2, CTSS, DCLK1, DDIT4L, GBP4, GLYATL2, GZMB, IFI27, IFI44, JMY, MREG, MS4A4A, MS4A6A, OAS2, P2RY14, PARP9, PDE4B, PLAAT4, PRF1, PTPRO, RUBCNL, SAMD9L, STAT1, STK32A, TRMT9B, XAF1
Column: 13555_2025_1471_MOESM1_ESM.pdf-5-Unnamed_1

Genes (31): ANTXR2, CCL13, CCL18, CD163, CD1B, CD1C, CD8A, CEACAM1, CELF2, DDIT4L, ENPP4, ESRRG, F5, FABP7, FYB1, GBP4, GLIPR1, GZMB, HLA-DMA, HLA-DQB1, HLA-F, LCP1, MAL, MS4A4A, MS4A6A, P2RY14, PRF1, RUNX3, SAMD9L, SIGLEC1, STAT1
Column: 13555_2025_1471_MOESM1_ESM.pdf-5-Unnamed_2

Genes (33): ADAMDEC1, ANGPTL1, APOL6, B2M, CCL13, CD163, CD1B, CD1C, CD8A, CELF2, COL6A6, CTSS, DCLK1, DDIT4L, EVI2B, FCER1A, FPR3, FYB1, GBP4, GLIPR1, GLRB, GZMB, HIF3A, LCP1, MS4A4A, MS4A6A, P2RY14, POSTN, PRF1, PRKCB, PTPRO, SAMD9L, STAT1
Column: 13555_2025_1471_MOESM1_ESM.pdf-5-Unnamed_3

Genes (31): APOBEC3G, CALHM6, CCL13, CCL5, CCL8, CD163, CD1B, CD1C, CD2, CD28, CD3D, CD53, CD8A, CXCL10, CXCL9, EOMES, GZMA, GZMB, GZMK, IKZF1, IRF1, ITGAL, KLRK1, MMP12, MS4A4A, P2RY14, PRF1, SNX20, TFEC, THEMIS, TRAT1
Column: 13555_2025_1471_MOESM1_ESM.pdf-5-Unnamed_4

Genes (30): C1QC, CCR1, CD14, CD163L1, CD3D, CD83, CD86, CKLF, CPVL, GPR183, HLA-DOA, HLA-DRB1, HLA-DRB4, IL15, ITGAL, JAML, KLRC1, KLRC2, LCK, MMP12, MNDA, MRC1, MS4A6A, P2RY13, PIK3R5, RHOF, SLFN11, TAP1, TLR1, TRAT1
Column: 13555_2025_1471_MOESM1_ESM.pdf-6-CD209

Genes (33): ACTN1, ATP8A2, CD109, CDS1, CREB5, CYFIP2, DUSP14, ELOVL6, EPHB2, EZR, FGG, FLNB, FLRT3, GLB1L2, KALRN, MCHR1, MLLT11, OXR1, PADI1, PALLD, PLCD1, RASSF9, RIMS2, RIMS3, S100P, SACK1A, SEC14L2, SESN3, SH3GL3, SLC40A1, SLC4A3, SLC7A8, TRPM6
Column: 13555_2025_1471_MOESM1_ESM.pdf-6-FAM46B

Genes (34): B2M, CBLN2, CD109, CD274, DUSP14, ELOVL6, F11R, FAM43A, FCHSD1, FGF18, FOXE1, FPR3, FYB1, GJA3, GLIPR1, GNB1, HOMER1, KRT31, LCP1, LYPD6, MAP7, OXR1, PKP1, PPP1R2, PSORS1C2, RC3H1, RIMS2, RMND5A, RUNDC3A, S100P, SACK1A, SLC1A6, SLC7A11, TRPM6
Column: 13555_2025_1471_MOESM1_ESM.pdf-6-FCGR2A

Genes (31): A2ML1, ABI2, ADA2, APOL6, ATP2A3, B2M, CTSS, DCLK1, DDX17, EFNA5, ERBB4, F11R, FCGR2A, GRB14, HSPA12A, MREG, NCALD, OAS2, PDE4B, PPARGC1A, PREP, PTPRO, RGS22, RUBCNL, RUNDC3A, SCN3A, SLC16A6, SLC2A14, TENT5C, TG, TOX
Column: 13555_2025_1471_MOESM1_ESM.pdf-6-FPR3

Genes (33): ABLIM2, ARL4C, CDHR1, CRTAP, ENAH, EPB41L3, ETV6, FCGR2A, GIMAP2, H2AX, HOMER2, IFIT3, IL7, JAK2, LYPD6B, NBEA, NR2F2, OAS2, OAS3, PDE4B, PLXNA2, PRKACB, QKI, RALGAPA1, RNF213, RUBCNL, RUNDC3A, SERHL2, SLC44A1, STARD10, UBE3B, UST, ZNF263
Column: 13555_2025_1471_MOESM1_ESM.pdf-6-C5orf56

Genes (34): ACSS3, ADAMTS3, AIM2, ARHGAP9, CCR1, CCR2, CD209, CD84, CELF2, CIITA, CTSW, CXCL11, DDIT4L, EPSTI1, FCGR2B, FYB1, GBP4, GLIPR1, GPR171, HCLS1, ITGAX, JAK3, JAML, LCP1, LCP2, MNDA, MS4A6A, PDE6A, PSMB9, SAMD3, SAMD9L, SAMSN1, STAT1, XCL1
Column: 13555_2025_1471_MOESM1_ESM.pdf-6-PLEK

Genes (28): ABCG1, ADRB2, C1orf162, CCBE1, CCL4, CCL8, CCR2, CD163, CD1B, CLECL1, CTSW, DPEP2, GABBR1, GLIPR1, GMFG, HLA-DQB1, HLA-DRB1, HLA-DRB3, HLA-DRB4, IL32, ITGAX, LY86, MS4A4A, NLRC5, SAMD3, SIRPG, ST3GAL5, UBD
Column: 13555_2025_1471_MOESM1_ESM.pdf-7-IL2RB

Genes (33): BNC2, CHN2, CHST2, CMYA5, CSNK1E, EHD3, FAM43A, FCHSD1, FGF18, FOXE1, FOXN1, GJA3, GNB1, HOMER1, HSPA14, JMY, LYPD6, NCS1, OVOL1, OXCT2, PARM1, PKP1, PPP1R2, RC3H1, RMND5A, SHF, SLC16A9, SLC1A6, SLC7A11, SLN, TRIM10, TRIM9, WNK4
Column: 13555_2025_1471_MOESM1_ESM.pdf-7-PDZRN3

Genes (33): ANGPTL7, ATP8A2, CDS1, CHST2, CMYA5, CSNK1E, CST1, DSG4, EPHB2, EZR, GPRC5D, HSPA14, KRT33A, KRT40, KRT82, KRT83, LY6G6D, MLLT11, OVOL1, PADI1, PALLD, PARM1, PIRT, PLCD1, RASSF9, RIMS3, RNF39, S100A3, SACK1G, SEC14L2, SH3GL3, SLN, TRIM10
Column: 13555_2025_1471_MOESM1_ESM.pdf-7-KALRN

Genes (32): ALDOB, ATP8A2, B3GALNT2, CD109, CD24, CDS1, CYP1B1, DSC2, ELOVL6, EPHB2, EZR, FHDC1, FXYD6, FZD3, GLB1L2, KALRN, KANK1, KIF1B, LPAR3, NRBF2, PADI1, PALLD, RIMS2, ROPN1, SERGEF, SESN3, SLC40A1, SLC4A3, TCP11L2, TENT5B, TUBB2A, UBE2H
Column: 13555_2025_1471_MOESM1_ESM.pdf-7-TDH

Genes (32): ALDH4A1, ATG4B, BMP7, CCHCR1, CD164, CFAP251, CPT1A, ELOVL6, EPHB2, EZR, F11R, FAM241B, GLB1L2, HRAS, ITGBL1, LUZP1, MAST4, MRC2, MREG, OGA, PALLD, PDLIM5, RGMA, RIT1, SERGEF, SESN3, SLC40A1, SLC4A3, TENT5B, TJP1, TMEM132A, XPR1
Column: 13555_2025_1471_MOESM1_ESM.pdf-7-STON2

Genes (32): AIF1, APOL6, B2M, BTN3A3, C16orf54, CD48, CD52, COTL1, CTSS, CXCR6, DCLK1, DLX6, FCGR2A, FPR3, GBP1, GBP5, GZMH, HCK, IL15, IRF8, ITGB2, LGALS2, MPEG1, MRC1, OAS2, PDE4B, PTPN22, PTPRC, PTPRO, RUBCNL, SELL, SLA2
Column: 13555_2025_1471_MOESM1_ESM.pdf-7-BIRC3

Genes (31): ACSS3, ADAM28, APOL3, ARHGEF6, B2M, C1orf54, CD96, CXCR3, CXCR6, DRAM1, EVI2A, GBP5, GPR171, GPSM3, GZMH, HLA-A, LILRB2, MARCHF1, NLRC4, PARVG, PATL2, PLEK, SIGLEC1, SIT1, SLAMF1, SLC15A3, SP140, STAT1, TAGAP, TRIM68, VAV1
Column: 13555_2025_1471_MOESM1_ESM.pdf-8-C11orf21

Genes (20): ANGPTL7, CAPN12, CBLN2, CHAC1, COMP, CST1, DSG4, GPRC5D, HOXC13, KRT31, KRT33A, KRT33B, KRT40, KRT81, KRT82, KRT83, LY6G6D, PIRT, PSORS1C2, S100A3
Column: 13555_2025_1471_MOESM1_ESM.pdf-8-SERPINA1

Genes (32): ACTN1, B4GALNT3, BNC2, CAPN12, CHAC1, CHN2, COMP, CREB5, CYFIP2, EHD3, FGG, FLNB, FLRT3, FOXN1, GIPC1, GLB1L2, HOXC13, KCNK7, KRT33B, KRT81, MCHR1, OXCT2, SERGEF, SERPINA1, SESN3, SHF, SLC16A9, SLC40A1, SLC4A3, SLC7A8, TRIM9, WNK4
Column: 13555_2025_1471_MOESM1_ESM.pdf-8-PDZRN3

Genes (34): ACTN1, ATP12A, BNC2, CREB5, CYFIP2, DACH1, DSG3, DUSP14, FAM43A, FETUB, FGG, FLNB, FLRT3, GNB1, ISCA1, JMY, MCHR1, MLLT11, OXR1, PDZRN3, PLCD1, PPP1R1C, RASSF9, S100P, SACK1A, SEC14L2, SH3GL3, SHF, SLC7A8, SULF2, TIAM1, TMEM163, TRPM6, UBE2D1
Column: 13555_2025_1471_MOESM1_ESM.pdf-8-RIMS3

Genes (33): ACTN1, ANK3, ATP8A2, BICDL2, CD109, CDS1, DUSP14, FGG, FLNB, FLRT3, GALNT6, HSPB3, KALRN, KCNK10, KIF21A, LAD1, LTBP2, MCHR1, MLLT11, MYO10, OXR1, PADI1, PLCD1, RIMS2, RIMS3, S100P, SACK1A, SEC14L2, SELENBP1, SHB, SLC7A8, SMAGP, TRPM6
Column: 13555_2025_1471_MOESM1_ESM.pdf-8-CSPG4

Genes (32): ACTN1, ATP8A2, CD109, CDS1, ELOVL6, EPHB2, EZR, F11R, FLNB, GLB1L2, KALRN, LEF1, MCHR1, MLLT11, MREG, PADI1, PALLD, RIMS2, RIMS3, RUNDC3A, SDC2, SEC14L2, SERGEF, SESN3, SLC40A1, SLC4A3, SMOC1, SORCS2, SPTBN5, SYTL2, TENT5B, UNC5B
Column: 13555_2025_1471_MOESM1_ESM.pdf-8-PPM1H

Genes (32): ANXA2R, BATF3, BTN3A1, CD3E, CFAP263, DCANP1, DOK2, FLT3, IKZF1, IL22RA2, ITGAM, ITK, JAM2, KBTBD11, KIF21B, LCP2, LY96, MLLT3, MX2, NLRC3, NR2F2, PLTP, PYHIN1, QPRT, RCSD1, RNASE6, RUBCNL, SH2B3, SLC7A7, STAT4, TIFAB, TPK1
Column: 13555_2025_1471_MOESM1_ESM.pdf-9-SKAP1

Genes (33): CHN2, CHST2, CMYA5, CSNK1E, CTNND2, EHD3, EIF5, FGF18, FOXE1, FOXN1, GJA3, HOMER1, HSPA14, LYPD6, NCS1, OVOL1, OXCT2, PARM1, PKP1, PLEKHG1, PPP1R2, RC3H1, RMND5A, SAMD5, SLC16A9, SLC1A6, SLC7A11, SLN, TENM2, TM4SF1, TRIM10, TRIM9, WNK4
Column: 13555_2025_1471_MOESM1_ESM.pdf-9-FCHSD1

Genes (33): BNC2, CAMK2N1, CHN2, CHST2, CMYA5, CREB5, CSNK1E, CYFIP2, EHD3, EPB41L4B, FAM43A, FCHSD1, FOXE1, FOXN1, FRMPD1, GNB1, GOLGA7B, HOMER1, HSPA14, JMY, KRT84, LYPD6, NCS1, OVOL1, PARM1, PDZRN3, PLEKHG4B, RASSF9, RC3H1, RMND5A, SH3GL3, SHF, SLC1A6
Column: 13555_2025_1471_MOESM1_ESM.pdf-9-SLC4A1

Genes (34): BEST3, BNC2, CHN2, CREB5, CSNK1E, CYFIP2, DUSP14, EDN2, FAM43A, FCHSD1, FGG, FHOD3, FLRT3, GNB1, HSPA2, ITGB6, JMY, KLK12, OTUB2, OXR1, PCDH7, PDZRN3, PLA2G2E, PLCD1, PPP2R1B, RASSF9, S100P, SH3GL3, SHF, SLC7A8, TGM3, THBS1, TMOD3, TRPM6
Column: 13555_2025_1471_MOESM1_ESM.pdf-9-FAM83A

Genes (34): ABCB1, ABCB4, AIM2, AKR1C3, APH1B, APOC2, APOL1, CALHM6, CCL3, CCL3L1, CCL3L3, CCR7, CD27, CD3G, CD52, CEACAM1, DOCK2, F13A1, FAM171A1, FASLG, GIMAP2, IL7R, IRAG2, LY9, MFNG, RIPOR2, SIMC1, SLA, TBC1D10C, THEMIS, TSPOAP1, UBL3, VSIG4, ZCCHC18
Column: 13555_2025_1471_MOESM1_ESM.pdf-10-PILRA

Genes (35): ANGPTL7, CAPN12, CBLN2, CHAC1, COMP, CST1, DSG4, HOXC13, KRT31, KRT33A, KRT33B, KRT38, KRT40, KRT81, KRT82, KRT83, KRTAP1-3, KRTAP10-11, KRTAP10-12, KRTAP11-1, KRTAP13-1, KRTAP17-1, KRTAP19-1, KRTAP19-3, KRTAP2-1, KRTAP2-3, KRTAP4-2, KRTAP4-5, KRTAP4-8, KRTAP5-8, KRTAP7-1, LY6G6D, PIRT, PSORS1C2, S100A3
Column: 13555_2025_1471_MOESM1_ESM.pdf-10-SERPINA1

Genes (31): ANGPTL7, CAPN12, CBLN2, CHAC1, COMP, CST1, DSG4, FGF18, GJA3, GPRC5D, HOXC13, KRT31, KRT33A, KRT33B, KRT40, KRT81, KRT82, KRT83, LY6G6D, OXCT2, PIRT, PKP1, PPP1R2, PSORS1C2, S100A3, SERPINA1, SLC16A9, SLN, TRIM10, TRIM9, WNK4
Column: 13555_2025_1471_MOESM1_ESM.pdf-10-SLC7A11

Genes (35): BMP2, CALHM4, CAPN8, CHST2, CNTNAP2, CYRIA, DLX1, DLX3, DLX4, DMBT1, EFHD1, EHD3, FOXE1, FOXN1, HOMER1, HSPA14, KIF5C, KLHDC8A, KRT74, LAP3, LYPD6, MT4, NCS1, ODC1, OVOL1, PARM1, PLA2G2F, PRSS53, RC3H1, RHCG, RMND5A, RTKN2, SIGLEC10, SLC1A6, SLC7A11
Column: 13555_2025_1471_MOESM1_ESM.pdf-10-CMYA5

Genes (26): ADA2, ADAM19, ARHGAP9, CBLN3, CCDC28A, CCL22, CIITA, COL6A6, CRTAM, CST7, CXorf65, FAM78A, FLT3LG, GNLY, GPD1L, HSPA12A, ICOS, IDO1, NCOA4, NME5, P2RY8, SCML4, SMYD4, SPOCK2, WFDC2, ZEB1
Column: 13555_2025_1471_MOESM1_ESM.pdf-11-IL7

Genes (33): ABCA4, BAMBI, CAPN12, CAPN14, CRNN, CSDC2, DLX2, DNAJC6, FGF18, FGF5, FYB2, GJA3, HOXC13, IL38, KRT16, KRT36, KRT72, KRT73, KRT75, LRRC15, MSX2, OXCT2, PKP1, SERPINA1, SERPINA3, SLC16A9, SLN, SMTNL2, SP6, SPINK7, TRIM10, TRIM9, WNK4
Column: 13555_2025_1471_MOESM1_ESM.pdf-11-PPP1R2

Genes (28): ADAMTS3, APBB1IP, B3GNT7, CFB, COL4A4, CSF2RA, CXCL11, DCLK1, GLRB, LILRB5, LRRC25, MB, NKG7, PIK3CD, PIM2, PPFIA2, PRF1, PRKACB, PTPN22, RESF1, RMDN3, SEMA3G, SLC35A5, TGFBI, TIGIT, UBASH3A, UVRAG, YME1L1
Column: 13555_2025_1471_MOESM1_ESM.pdf-13-UBE4A

Genes (28): AK7, ATP8B4, C3AR1, CCRL2, CD1E, CD84, CH25H, CTSH, DENND3, DUSP28, EOMES, GBP4, GIMAP1, GLYR1, IFFO1, INSM1, KIAA1549L, PRKCQ, PTPRM, RASSF4, SEPTIN6, SLC24A3, TIFAB, TRPV2, TWIST1, ZFPM2, ZNF521, ZNF683
Column: 13555_2025_1471_MOESM1_ESM.pdf-14-DDIT4L

Genes (24): BTN3A3, CHRM1, EEF1AKMT3, FAM20A, HCST, HSPA5, IDO2, IL21R, KIF13B, LAIR2, NBEA, NCF4, NT5DC1, PDE2A, PLCL2, PPP2R2B, RRAGD, SCN9A, SH2D2A, SPMIP4, SYNE3, TMEM200A, UBE2QL1, ZNFX1
Column: 13555_2025_1471_MOESM1_ESM.pdf-15-LINC00950

Genes (25): ADORA3, ASPA, CADPS2, CARNS1, CSAG2, CSAG3, DUT, EEF2K, EFHC2, F8, GRK3, HLA-DQA1, HLA-DQA2, LIMD2, MMP27, NCEH1, NSUN7, ORAI3, PTGDS, RCAN2, SERTAD4, SIGLEC7, SLC46A3, TMEM200C, TNFSF13
Column: 13555_2025_1471_MOESM1_ESM.pdf-16-LRRC36

Genes (32): ADGRE2, ALOX15, APOL2, CAMLG, CCL26, CD37, CISD1, CLEC12A, FECH, FOLR2, GIMAP4, IBSP, ICAM3, IFITM3, IFT38, IL18RAP, IRF1, IRF9, LGALS3BP, LRFN5, MAPT, MLKL, P2RY14, PLAC8, PNPO, RNF114, SLC12A3, SRGAP2, SRGAP2B, SRGAP2C, TMEM71, WIPF1
Column: 13555_2025_1471_MOESM1_ESM.pdf-17-IFITM2

Genes (27): BBS12, BEND6, CD28, CLEC7A, CNRIP1, FCGR1A, GK5, GPR68, GPX7, HLA-DPA1, IL15RA, IL1R2, LGR6, METTL25, MTO1, NIBAN3, PCSK2, PLAAT4, RASGRP1, RFX7, SERPINB9, SIDT1, SLAMF6, TFPI2, TNNI2, VXN, ZNF385D
Column: 13555_2025_1471_MOESM1_ESM.pdf-18-LOC10050764_2

Genes (26): ADCY2, AGTPBP1, BCAT1, CD226, CEACAM5, CFAP300, CLIP3, DECR1, EPSTI1, FCGRT, FPR3, GFRA2, GJD3, GPR160, GZMB, HACD4, IPCEF1, NEURL3, NUP37, PKIG, PLA2G2D, PRLR, SEC31B, TPST1, TTC6, ZBTB47
Column: 13555_2025_1471_MOESM1_ESM.pdf-19-TCRA

Genes (29): ALOX5, ARHGEF40, CCR6, COQ10A, CTSO, CYP4X1, ESRRG, HOXB2, HOXD8, IL11RA, IL12B, IL13RA2, IRF4, KCNMB4, KLF9, MX1, OLFM1, PARP16, RASSF10, RGN, SASH3, SLC1A2, TESPA1, TSFM, YBX2, ZAP70, ZBTB3, ZEB2, ZNF382
Column: 13555_2025_1471_MOESM1_ESM.pdf-20-OAS1

Genes (26): AMPD3, APBB3, ARK2C, ARL9, BCAR3, CCL27, CSF1, DISP1, ELAPOR1, FAM89A, FCER1G, FGF9, HLA-DRA, LTB, MAP4K1, MMP28, NCKAP1L, NSL1, PURG, RASAL3, RGS1, TMEM266, UQCRB, WDFY4, YME1L1, ZIC1
Column: 13555_2025_1471_MOESM1_ESM.pdf-21-VENTX

Genes (28): APMAP, BTN3A2, BTN3A3, CD69, DQX1, FCRL3, HADH, IL10RA, KCNE3, KLB, LILRB1, LRCH2, MN1, MPC2, MST1R, MYEOV, NCF1, NDUFV2, NUDT6, RAB33A, SEC11C, SLC2A10, SLC7A6, STX11, TAL1, TDRD7, TFEC, TMEM140
Column: 13555_2025_1471_MOESM1_ESM.pdf-22-SERPINB1

Genes (25): ADAMDEC1, AHRR, ALKAL2, BCL2L15, BMF, CD33, CDH5, COL6A3, CR1, CYB5R4, DRAM2, FIBIN, FRAT1, GCSH, LAIR1, LGI1, LSP1, MMACHC, RTP4, SEC31A, SELPLG, SGSM1, TARP, TBX21, TM6SF1
Column: 13555_2025_1471_MOESM1_ESM.pdf-23-ZC3H12D

Genes (32): APOBEC3G, ARRB2, CCL2, CCN4, CD48, CDC25B, CHST14, COXFA4, FAM174B, FCHSD2, GRIK3, MCOLN2, MRPL16, MTR, MYBL1, NECTIN3, NLGN1, NLRP3, OLFML1, OR2I1, PAX1, PHACTR3, PTPN7, PTX3, RHOH, RNF4, SOX10, SPRY3, TFPI, TIMM9, ZNF101, ZNF484
Column: 13555_2025_1471_MOESM1_ESM.pdf-24-SUPT3H

Genes (25): ANGPT1, APOO, ARL14, BIRC3, CARD6, CTBS, LILRA2, MCTP1, MMP7, MSR1, OSR2, P2RY12, PLXNA4, PRCD, RPP30, SCN3A, SCN7A, SLA2, SLC47A1, STARD5, TMEM200B, TMOD1, TRIM55, TSTD2, WFDC5
Column: 13555_2025_1471_MOESM1_ESM.pdf-25-HPS5

Genes (30): ADPRM, ATF7IP2, COA5, CYSLTR1, DDHD2, FREM1, FXYD3, KANK3, MAPK9, NME8, PCDHA11, PCDHA12, PCDHA13, PCDHA2, PCDHA3, PCDHA4, PCDHA5, PCDHA6, PCDHA7, PCDHA8, PCDHA9, PCDHAC1, PCDHAC2, PLA2G7, SLC35F1, TIAL1, VAMP1, ZDHHC6, ZFP3, ZMYND12
Column: 13555_2025_1471_MOESM1_ESM.pdf-26-PCDHA10

Genes (26): ABCA6, AOAH, ARHGAP24, AUH, BDH2, CD80, CORO1A, EGFLAM, ERLIN2, ETV7, FBN3, IL18BP, IQCH, MS4A1, NTNG2, PLOD3, PREX1, RGS10, SLC25A16, STAM, STAR, SYNGR3, ZFYVE28, ZIC3, ZNF684, ZNF709
Column: 13555_2025_1471_MOESM1_ESM.pdf-27-RTN1

Genes (25): ADCY5, CCDC146, CNKSR2, CORIN, CTRL, DNM3, FMOD, GALM, GNE, GPR12, HTATIP2, KIAA1755, MYRIP, NCOR2, NRG3, PRR12, RGS9, SAP130, SEC16B, SLC16A2, SLC17A9, SP140L, WASHC5, XPC, YME1L1
Column: 13555_2025_1471_MOESM1_ESM.pdf-28-SERPING1

Genes (26): ACOT1, ADGRD1, ADORA2A, CCDC80, CILP, CYP17A1, FAM50B, FLT1, GCFC2, IGDCC4, LRRN4CL, METTL6, NAALADL2, NCF1, PPDPFL, PSTPIP2, RAB37, SAP30, SLCO6A1, SNCA, TIGD2, TIPE2, TTLL7, XCL1, ZCCHC2, ZNF519
Column: 13555_2025_1471_MOESM1_ESM.pdf-29-PPP4R1L

Genes (29): ABCB1, ACSM5, ALDH2, ALOX5AP, ARHGAP15, CACNA2D4, CAMK4, CGAS, CYB5D1, HMGCS2, IFNG, IL2RA, KCMF1, KLHL13, KREMEN2, MAN1A1, MGAT2, NEXMIF, NRK, OXA1L, PARP4, RAB42, RHPN2, RPRD2, SOWAHA, TIMD4, TNFRSF11A, TRIM69, ZNF548
Column: 13555_2025_1471_MOESM1_ESM.pdf-30-USP43

Genes (26): ADAM33, C12orf76, CARD9, CHST7, DNLZ, DTX3L, ERMN, GFPT2, HLA-DOB, IL10, KCNMB3, KLRG2, LOXL4, MB21D2, NHLH2, PRR18, RIMBP3, RIMBP3B, RIMBP3C, RNF32, RXRG, SLC2A14, SLC2A3, SWT1, TOX, ZNF565
Column: 13555_2025_1471_MOESM1_ESM.pdf-31-HCG4

Genes (24): ACKR4, ANKRD36C, ANO4, DSCAML1, EN1, HIVEP3, INSL3, LAT2, LRRC34, MRAS, NR2F1, PABIR3, PDXK, PTH2R, PTPRCAP, RAD51C, RAI2, RASSF2, RNF175, TNF, TNFAIP3, TRHDE, YME1L1, ZNF488
Column: 13555_2025_1471_MOESM1_ESM.pdf-32-ZFAND4

Genes (23): ABCG2, ACADL, AMY1A, AMY1B, AMY1C, AMY2A, AMY2B, CDKL1, CSF1R, DDX60, ETS1, FOLH1, MCEE, MRPS30, MRPS35, OBP2B, OTULINL, SLF1, TMEM220, TSHZ3, TUSC1, VASH2, VCAM1
Column: 13555_2025_1471_MOESM1_ESM.pdf-33-PRTFDC1

Genes (26): ALDH1A1, AMN1, C1QA, C1R, CBFA2T3, CCL19, CHDH, CLNK, CYP20A1, EBF3, GPR146, HLA-DQB2, KCNMB1, KY, LILRB3, PPP1R1B, RELN, RIMS1, SLC51A, SP5, SSR2, TBX18, TMEM187, TNFSF8, ZNF2, ZNF792
Column: 13555_2025_1471_MOESM1_ESM.pdf-34-HOXA5

Genes (26): ABCC9, ANO1, APOL6, BTD, C8orf88, C9orf72, CCL28, CD8B, CDNF, CENPP, EMP3, EVI2B, FAM162B, IFNA10, IGSF10, IL12RB1, JAK3, L1CAM, LSAMP, LTA, NIF3L1, NPY5R, PPP6C, PTGER3, RORB, TRIM7
Column: 13555_2025_1471_MOESM1_ESM.pdf-35-BATF2

Genes (25): ALG6, ARMC2, ATP5F1B, BBS7, CAPN6, CD180, CREB3L1, ELF3, KCNJ8, KLHDC2, LETMD1, LMO3, MRPL34, MTHFD1, NSUN4, P2RY10, PAPSS2, RFC3, RFESD, SOX11, THAP10, WDR36, WNT4, WSCD1, ZNF546
Column: 13555_2025_1471_MOESM1_ESM.pdf-36-ASTE1

Genes (27): ASIP, C3, CEP97, CHRM3, COL28A1, CPO, DOK1, ENPP2, FGFBP3, GPR65, GRB14, GSDMC, GSTM2, IGFBPL1, IPPK, IYD, KCNA3, MTARC2, NR2C1, NTNG1, PKIA, PLA2R1, RAB15, RAB39A, RGS2, STC2, TATDN3
Column: 13555_2025_1471_MOESM1_ESM.pdf-37-LINC00936

Genes (20): ADAMTS18, AIF1, AMPH, CCDC160, CHST13, CLMP, DOK6, FOXA1, GPN3, HPGDS, IGSF1, NRROS, PEPD, PIK3AP1, PLAUR, SPOP, TRANK1, VSIG10, ZDHHC2, ZNF615
Column: 13555_2025_1471_MOESM1_ESM.pdf-38-SERPINB2

Genes (20): ABCC4, ANKRD6, AQP11, AQP6, BTN2A1, C4BPB, DCHS1, IGF1, JCHAIN, LPAR4, MIA, MR1, PPP1R16B, PSME2, RGS7BP, RIPOR3, SLC22A4, SLC46A2, TLR7, YME1L1
Column: 13555_2025_1471_MOESM1_ESM.pdf-39-CCDC102B

Genes (26): ALPK3, ANKDD1A, ARMC12, CCR5, CFH, CFHR1, DHX58, EPB41L3, GIPC2, GPIHBP1, IGSF9B, KICS2, KLRC3, MAD2L1BP, MFF, MOGAT2, PKHD1L1, PTH1R, RAB1A, SELENOS, SLC25A17, SYBU, SYT1, TAPBP, TMEM243, TSPAN32
Column: 13555_2025_1471_MOESM1_ESM.pdf-40-MIR8071-1

Genes (24): ABCD2, CITED2, CKLF, CYP4F12, DLD, DUOX2, ENHO, EPOR, GBP3, HOXA9, HSPE1, ITGB2, KIT, LIPA, MPHOSPH9, PLPP6, RGL3, SNU13, TNFSF12, UGT8, USP32, ZNF572, ZNF573, ZNF80
Column: 13555_2025_1471_MOESM1_ESM.pdf-41-SELL

Genes (24): ANGPTL1, BCL2A1, CP, CTSS, DENND1C, DKK3, ERVFRD-1, GDPD2, HADHB, IGH, MOSMO, MPV17, NOD2, OR7A5, PABPC4L, PLEKHO2, RBM24, SLC25A30, SPINK2, THUMPD1, TNFSF13B, TXNDC12, UQCRFS1, VWA3A
Column: 13555_2025_1471_MOESM1_ESM.pdf-42-IL4I1

Genes (28): AR, BCKDHB, CCDC82, CD4, CLIC2, DELE1, EYS, FAM193A, GAS6, GPM6A, GRIA4, HESX1, HRH1, IFIT5, LXN, PDZD2, PEAR1, PHLDA1, POLG2, RSPO3, TMEM132B, TMEM14B, TMEM39A, TOX3, USP15, XCL1, XCL2, ZNF782
Column: 13555_2025_1471_MOESM1_ESM.pdf-43-BC038731

Genes (20): ANXA5, ASB3, ATP23, CCDC180, CCNG1, GPR75-ASB3, KIZ, LAT, MICB, MMRN1, NTRK3, PLCB4, PLXDC1, PPP2R3A, PTAFR, RBM28, SGCG, TMPRSS2, TRIB2, VPS4A
Column: 13555_2025_1471_MOESM1_ESM.pdf-44-DNAJC15

Genes (17): ACYP1, ACYP2, ADGRB3, BRI3, C12orf60, CD79A, CNTNAP3, FBXO21, HS3ST4, NANP, NCOR2, PZP, RAP1B, SNIP1, STK32A, SUCNR1, TMEM100
Column: 13555_2025_1471_MOESM1_ESM.pdf-45-REC8

Genes (29): ADAR, AP3M1, C2, CCDC88B, CSF2RB, CSRP2, DLX6, ENPP5, EPHX4, GSTM3, GTSF1L, HERC2, HTR2A, IRX5, KLHL6, L3MBTL1, MAP3K12, PKDREJ, PON3, RNF150, SEMA3A, STARD8, TBPL1, TMEM176A, UBR7, VEGFD, WAS, XCR1, ZSCAN26
Column: 13555_2025_1471_MOESM1_ESM.pdf-46-SAMSN1

Genes (29): ADCY4, AGBL3, AK5, AOX1, C3orf70, CCDC71L, CCL23, CRACR2A, CRIP3, CTSK, EPCAM, FCGR2A, HERC5, HHIPL1, LSM8, MYO1F, NOSTRIN, OAF, PECR, PPARG, RET, RGS19, RSPO1, SH2D1A, SLC1A3, SLC8B1, ST3GAL2, TMEM67, ZNF225
Column: 13555_2025_1471_MOESM1_ESM.pdf-47-PPP4R1L

Genes (26): AGTR1, ALOX12B, CLEC12B, CNBP, COA6, CPEB3, DDX25, GSAP, HRCT1, IFNAR1, M1AP, MAOA, MOAP1, MTARC1, PLLP, PTS, SIGLEC5, SLFN12, STAG3, STRC, STX7, TBC1D26, TBX22, TMEM52, TOR1AIP1, ZNF286A
Column: 13555_2025_1471_MOESM1_ESM.pdf-48-RP11-174G6_5

Genes (21): ADH6, AGAP4, AGAP5, AGAP9, CDR2L, CLEC4F, CNDP1, DCHS2, FSAF1, GNG2, LASP1, MIPOL1, NEGR1, NQO2, NXPH1, PRIM1, PRR16, RENBP, RILPL1, RPGRIP1, TMX2
Column: 13555_2025_1471_MOESM1_ESM.pdf-49-KIAA1462

Genes (23): ADAMTS6, ANTXR2, BCHE, C1QB, CBX7, CCDC77, CYREN, ELMO1, FAM107A, FSTL1, GOLGA1, HOXA4, HYLS1, PDPK1, PDSS2, PER3, PGM1, PRMT9, RRN3, TFR2, VEZF1, VSTM4, ZNF585A
Column: 13555_2025_1471_MOESM1_ESM.pdf-50-CTGLF12P

Genes (23): AGAP4, AGAP6, ALB, CHSY3, CLGN, DNAAF11, EXOC1, FUT9, GIMAP6, HHATL, LIPC, MPPE1, P2RY4, PJVK, PTDSS1, REPS2, RNF180, SHC4, ST6GAL2, UMODL1, ZDHHC15, ZNF469, ZNF57
Column: 13555_2025_1471_MOESM1_ESM.pdf-51-TECTA

Genes (29): CCDC88C, CD247, CETP, CFAP107, CFAP91, DTNA, ELL3, EMILIN2, FCGBP, HLF, HMGN2, IL33R, KCNK5, LAPTM5, MEOX1, NCOR2, PCGF3, PDGFB, RHOXF1, ROR2, SLC2A12, STK10, SUSD3, TCN2, TMEM156, TSPAN13, TTC31, ZKSCAN8, ZNF658
Column: 13555_2025_1471_MOESM1_ESM.pdf-52-C10orf85

Genes (28): AGAP6, ALX1, CHIT1, COLEC11, COMMD3, DCX, ERAP2, FCGR1A, FKBP11, GALNT15, GRIN2A, IFI35, IFNL1, IGFBP5, IKZF3, JAKMIP1, KCNE4, KLRC4, MT-ND4, NPAS3, PSME1, PTPRJ, SLC30A10, TPCN2, TRIM21, VGLL3, VTI1B, ZNF257
Column: 13555_2025_1471_MOESM1_ESM.pdf-53-NBL1

Genes (23): BACE2, BATF, CCDC141, CHI3L1, FBXO34, GAPT, GPR158, HSPA12B, IL16, KCNMA1, KIR2DL4, KIR3DL3, LGALS9, MCM6, MDH1, MYCT1, OBP2A, OBP2B, SPRY2, TRIM22, TSLP, ZBED8, ZNF423
Column: 13555_2025_1471_MOESM1_ESM.pdf-54-LOC441242

Genes (21): BCS1L, CEBPD, COTL1, E2F8, FAH, FDCSP, FUT4, GIMAP7, HLTF, IGK, ITGA1, KLHDC4, LRCH1, ORM1, ORM2, PYM1, SAXO6, TBC1D4, UNC13C, ZBP1, ZNF70
Column: 13555_2025_1471_MOESM1_ESM.pdf-55-CNNM2

Genes (23): AZGP1, CCDC39, CLEC4A, CYP4V2, DCST2, DNER, IGSF6, PDCD2L, PKIB, PPM1J, RAD9B, RRAS, SEC14L5, SYCP2, SYCP3, TLR4, TMEM14B, TMEM14C, TMEM61, TRA, TRD, WHAMM, YME1L1
Column: 13555_2025_1471_MOESM1_ESM.pdf-56-SPI1

Genes (20): ANO8, C10orf88, CATSPERB, CDHR3, DISC1, DTD1, ELAVL4, FASTKD2, HVCN1, IFITM2, IL13, ITPRIPL1, LRP1B, MPV17L, NMU, PRPH2, SLC19A3, SUPT7L, TAPBPL, TTC39C
Column: 13555_2025_1471_MOESM1_ESM.pdf-57-LHCGR

Genes (24): ABCC6, ATP5F1E, CD59, DCN, DGKD, ESAM, GLB1, GYS2, NBPF8, NCOR2, OLFML3, OLIG1, PTGES, RPS23, SLC4A5, TAS2R1, THAP9, TMPPE, TP73, TRDN, WASHC3, ZNF17, ZNF273, ZNF582
Column: 13555_2025_1471_MOESM1_ESM.pdf-58-RP11-16N11_2

Genes (26): C16orf54, CCN5, CDH2, CDH6, CHN1, CLC, CXCL17, DACH2, FPR1, GRAPL, KLRB1, L3MBTL3, LAMA2, LRRC31, OR7C1, PARP8, PEX11A, PLCL1, RAB26, SLC1A1, SLCO1C1, ST13, TGFB3, TMEM192, TTC21B, ZNF320
Column: 13555_2025_1471_MOESM1_ESM.pdf-59-RGS18

Genes (24): AAK1, CBX5, CD300LF, CTNNAL1, DSCC1, EIF4H, GLIS2, GPM6B, IFITM1, IL12RB2, LOX, NBL1, PDE4B, PGCKA1, RGS22, SLC43A1, SLC6A16, SLITRK1, SMIM3, SNED1, ST18, VIT, WBP1L, ZNF467
Column: 13555_2025_1471_MOESM1_ESM.pdf-60-STARD7

Genes (24): ADAM12, AKNA, CA5B, CDK15, CUL1, CUZD1, CXCL12, ERMARD, GHR, HEATR9, INPP5B, MT1M, NAT1, NCAPD3, NCF2, NEFL, PEX14, RPGR, SLC16A3, SLC25A53, SLC27A2, SLC68A1, SNAI1, WNT7A
Column: 13555_2025_1471_MOESM1_ESM.pdf-61-FYB

Genes (20): ADGRG2, B3GALT2, C2CD2L, CCNB3, CDH22, CEP19, CFAP68, CHD1, COX7C, FKBP9, GABRA2, LIF, P2RY6, PABPC5, POLD3, RGPD1, RGPD2, SHQ1, TMEM216, TMT1B
Column: 13555_2025_1471_MOESM1_ESM.pdf-62-CTRC

Genes (21): C5orf34, CAVIN3, CCNH, COX11, HDAC9, HSH2D, NCOR2, NKIRAS1, NPTX2, PABIR1, POU6F1, PVRIG, RASL10A, RBP5, SYTL3, TBC1D15, TMEM14C, TRA, TTLL6, YME1L1, ZKSCAN4
Column: 13555_2025_1471_MOESM1_ESM.pdf-63-ADCY1

Genes (26): ABCA1, ACSL5, AKAP12, CCL14, CMTM2, DRC8, ENTREP1, FAM81A, FGF13, FTH1, GLYAT, HLA-G, HPSE2, MRPS22, MRRF, MTERF2, MYOT, NECAP1, ODF2L, OPRK1, PRKG1, PRODH, RUNX1T1, SNAI3, STAC2, TMEM170B
Column: 13555_2025_1471_MOESM1_ESM.pdf-64-BST1

Genes (17): ABCC6, DNAAF3, DNALI1, DOCK7, ERICH6, GTPBP10, H2AZ2, LAMTOR5, MDH2, MPPED1, PGM5, PGR, RPL7L1, SLC60A1, TMEM169, TUBB1, ZIC1
Column: 13555_2025_1471_MOESM1_ESM.pdf-65-KCNB1

Genes (27): ACR, ADH1B, ATP6V1G2, CABLES1, CDKL2, CLEC10A, DKK2, DYNLT5, GNG5, GPR162, IFT70A, LIMS1, LIMS3, LY6G5C, MCF2, MGAT3, MOXD1, NRIP2, PALS1, PCDHA2, PCDHA3, PIP4K2A, RAB9B, RERGL, TLN1, VWA5A, ZXDA
Column: 13555_2025_1471_MOESM1_ESM.pdf-66-LINC00441

Paper: PMC12454715 (part 1 of 2)
